Gene lists read by software from the paper's tables and supplementary files (Rummagene). Names were converted to human gene symbols, whatever the organism studied; row order is not kept.

Genes (1744): ZNF331, CCDC92, GYS1, CERK, NOD1, ZMIZ1, IKBKB, SOS1, E2F1, RPTOR, SORBS3, TSPAN6, SPTLC2, TSC1, MEST, SLC36A1, ITSN1, CTRB2, TOPBP1, ANKRD10, PIH1D1, PRKCI, NUAK1, RPA2, SGK1, GALE, PHB2, CDX2, FAM3C, PTGER4, LSS, F12, RAP1A, FEZ1, ERLIN1, VAPB, PIAS2, SENP2, CIAO3, MRPL12, SMC3, EPN2, TBPL1, PACSIN3, RAE1, CDK4, B4GALT1, CDKAL1, PTPRF, DCTN6, GNA11, DHFR, SPEN, BUB1B, MCTS1, DUSP14, HSP90AA1, SMG7, RRM1, NR2F1, TOP1, SNX2, FUT1, JAK2, CTRB1, EED, NFE2L2, GRN, CLSTN1, DCUN1D4, PSMD10, ANKRD55, GSTZ1, CNOT4, TRAPPC6A, OXA1L, ZBTB35, USP20, E2F5, LAP3, PECR, LDHA, HSPB1, EAPP, ORMDL3, BAG1, LGMN, BCL2L13, ZNF768, IGF1R, E2F6, COX5B, TFDP1, DYRK1A, CHIC2, SMAD2, GLOD4, PPP1CC, TXNIP, FKBP1A, TNKS2, MSMO1, PRR7, WTAP, LRRC40, PCNA, VEGFA, DNAJC12, IQGAP1, PAFAH1B1, HRAS, MPZL1, ZNF134, LHPP, SACM1L, MTA1, SULT1A1, STAT5A, BID, KIAA0753, LRPAP1, PKN2, TXLNA, KDR, PARL, MCM3, MAPK8, NDUFA2, ANKZF1, CEMIP2, PPOX, PLEKHJ1, SP3, CTCF, VHL, AFF1, SOX4, RSU1, CDK1, CANX, RABGGTA, DUT, HOXA10, NET1, FPGS, PRPSAP2, AKAP11, ABCC1, FLT3, SFPQ, PLAU, SEC14L1, NOL3, TNFSF8, IKZF1, MXI1, TOMM70, NUDT6, VDR, WIPF2, CDC45, PTPN2, NSA2, MALT1, CD83, CCP110, LDHB, CTNS, CDC7, PMS1, METAP2, PXMP2, SPR, CA2, STAT1, PTPN11, ISOC1, CCND3, SMARCC1, PCM1, ACSL1, SLC35A3, SMARCA4, SLC25A4, ERG, PIGB, HGS, PPIC, CD44, DNAJA3, CHN1, GPR31, MRPL19, METRN, CHD8, NCOR2, ERCC3, SLC75A1, SKIC2, TIMP1, BIRC5, PYGL, EHMT2, ZGPAT, BICRA, POLR2K, TCF7L2, DMTF1, FBXO21, NRIP1, RPL22, FANCA, NSDHL, SUFU, NRAS, GHR, AKR1C2, ERAP2, EPB41L2, MED28, ADAM10, DHX16, TIMP2, MAPKAPK2, TIPARP, CCNB2, SHC1, ACADM, VRK2, FAIM, MSX1, ATF3, WASHC5, TGDS, MEF2A, ADAM15, ERCC6L, CEP57, GGA2, BCL9, DENND1B, ABCA5, RPA3, TBXA2R, ROCK1, MSRB2, SEC24C, RNASET2, MAPK9, SNX13, VPS72, RGS2, EPHX1, HK1, FDPS, EIF2S2, AKR7A2, TLK2, MYCL, PRCC, SIRT5, GTF2E2, NONO, TSPAN3, HIF1A, INPP4B, TNFRSF10B, ABCD3, ADAT1, LIMK2, AKR1A1, PLEKHM1, XPO7, NTRK1, RAB3GAP1, NDUFA3, BRD3, CLPX, XPC, IDE, WHR1, SNRPD1, TRAP1, SLC35A1, CRYZ, FDX1, RPF1, HDAC3, ATP1A3, MED1, IL23R, NEK7, TM9SF3, CBR3, PLA2G15, RPIA, HSD17B11, RUVBL1, PRDM1, NELFE, GOT1, ALDH1A3, PLCG1, PRPF6, TCIRG1, NAT1, PDXK, FASN, ABL2, CSRP1, SNX6, YES1, NQO1, DDX49, ZPBP2, WNT5A, ITGB1, UQCRFS1, TFF1, ABCC4, SMAD7, PIGK, LIG1, GOLT1B, LRRC18, HSP90B1, CSNK1D, TLR7, MSH6, PHKA1, MAP4K3, STK38, KDM5B, MAN2B1, PCSK7, LYN, IKBKE, EEF1D, HDAC1, DHCR24, CHAC1, POLB, NUSAP1, CASP9, PTCH1, NUP85, NGRN, FBRS, SETD1B, MBTPS1, IL18RAP, ADRA2C, ADRB2, CTNNB1, COX7B, CD24, KAT6A, NMT1, SESN1, ITGB4, STAP2, NPEPL1, VAMP7, GRWD1, PRKCD, RCHY1, RASA1, NR2F2, RAF1, COL4A5, TCTA, CTTN, GSTM2, PUS10, WASHC4, RPL7, ACO2, LSP1, PDGFRB, CAMSAP2, PDIA5, TNIP1, ELP1, RFNG, NSD2, ITGB1BP1, USP7, YY1, LCK, INS, SLC35B1, MRPL18, PEPD, GSTP1, STK38L, RPS6KL1, GLRX, NCOA3, HDAC2, AKAP8, KCNMA1, TRAM2, SENP5, DEK, TYK2, USP14, MSH2, PRMT3, SRSF4, ATP5F1D, MAPKAPK5, CD19, NAA50, FEZ2, TSN, STAT3, TGFBR2, GPC1, RAB21, SUCLG2, PAFAH1B2, STK24, CBS, SYK, RIDA, PRKCE, KMT2A, ETFA, DDIT3, COQ3, CREB1, DDB2, NCOA4, PHKG2, SGCB, BHLHE40, DUSP22, ACAT2, INPP1, UBASH3A, RPS6KA4, MBNL2, PSMB1, IFIT5, ME2, ZNF451, ID1, WRN, FAS, CTSV, PML, WASF3, MB, TGFB1, MGAT4A, LHX3, POLE2, PDLIM1, SLC35F2, BRD4, PRAF2, RNF186, FOXJ3, GSS, FBXO5, MRPS2, KEAP1, CROT, ZNF143, HBE1, TCF12, TBCB, TRIM2, SMAD3, DDIT4, ZBTB5, EFNB3, SP140, MLH1, IL10RB, PLAUR, PPP2CA, CIRBP, SEC24B, BCL3, AKAP1, MAP3K4, SKP2, DHX8, GTF2I, ZNF365, RALB, ARFIP2, TTF1, ARPP19, GFPT1, NCF2, UVRAG, LRP4, SEC61A2, GRB2, CNDP2, AK2, UGDH, SIRT2, TSKU, STK33, SCAND1, LSR, ALDH3B2, MAP3K20, CYB5A, CLK2, PNP, CIAPIN1, COPZ1, GNAI2, CDCA4, PLSCR1, RBM34, TRADD, COX5A, KAT6B, TFCP2, MAP4K4, IRAK1, ECH1, CCNE1, CYB5R3, HIGD2A, RRP8, RBBP6, TMEM154, CARMIL1, POLA1, LAMA3, ELAC2, PPM1D, PMAIP1, POR, PSIP1, IMPDH2, CDK5, QTMAN, SOD1, RXRA, TBX2, IL13RA1, MBNL1, GRHPR, TSPAN8, CLK4, MAD2L1BP, H2BC12, ZBTB46, BACH2, KDELR2, MAX, SERPINE1, HNF4A, NNT, RRP1B, NFYB, PRUNE1, B4GALT4, MYDGF, ABAT, MAP3K7, ARHGAP1, YKT6, MEF2C, LASP1, ELAVL1, EXT1, HSPB8, ANO10, ERBB3, PARP1, RAB11FIP2, FUT2, COMT, CDC25B, ATR, IMPA1, VPS28, PAK4, GTPBP8, PEX19, EPS8, ZNF669, MLEC, PPP2R5A, EIF2AK3, SLC25A28, NOSIP, KIF2C, CDKN1B, SFMBT1, BTG1, GGPS1, PHF2, TOP2A, PRP4K, KBTBD2, RNLS, ASCC3, MAP2K4, AP4S1, UBE3C, DAXX, ZDHHC6, PRKACB, IKBKG, CRTAP, PSMD4, GSTT1, ZNF318, CDK7, HMGCS1, ATG5, ST13, NR2C1, EPRS1, KIT, POLQ, RARA, CXCR4, SQLE, HMOX1, AARS1, PARP2, THAP11, ZNF629, TFG, FAT1, TAF15, HLF, CDK2, WFS1, ZFX, BTG2, NT5DC2, IFNGR1, DIPK1A, MYC, CREBBP, RIPK2, MYBL2, SMARCB1, GCFC2, APC, MYO10, SPA17, MRPS16, ASMTL, NUP93, ENTPD6, STUB1, MAPKAPK3, TYMS, CREG1, RAD54L, GET1, SDHB, ABCC10, SLC11A2, SRSF3, PURA, SPAG7, CHMP6, RAD51C, P4HA2, KIFBP, SIRT1, CCNA2, GSK3A, CLASRP, KCNK1, PEX11A, OTUD3, PCMT1, PIN1, ALDOC, MTERF3, LSM6, CANT1, ASL, ARID5B, NTAN1, MYCBP2, BCL10, RYK, HSPD1, DNMT1, RAB1B, GCH1, DENND2D, STAM2, XBP1, PRKACA, CTNND1, FSD1, TTK, RBM15B, RPS6, LIF, PTEN, WDTC1, BCL2, TIMM17B, RIOK2, TARS1, FBXO7, MAPK13, BPHL, AKAP9, PIK3C2B, ITFG1, LRRK2, TLE1, IPO13, P2RY2, RNF145, JUN, TM7SF2, TXNDC9, NISCH, ZNF207, KLF5, CEP43, ELOVL6, SCAP, RPA1, BMI1, GATB, STK17A, PPP2R3A, MPDZ, PREP, RNF123, MYB, CHEK1, TLE5, FOXO1, CRK, AURKAIP1, DICER1, PRKDC, TSEN2, DOK4, DRAP1, ARNT2, PPP3CA, FLT1, HMGA1, CISH, HAT1, ST7, BNIP3, COG4, STMN1, GPR65, KDM5A, JAK3, TSC2, ABCG2, RPS6KB1, AREL1, ZMYM2, AKR1C1, SHB, CCDC85B, RAP1GDS1, CACNA1C, FANCG, RHOA, SMC1A, NLK, ARAF, ZW10, WWOX, RTN2, STAT6, KLHDC2, TFAP2A, GATA2, ABCC5, INAVA, STAMBP, DDX42, CEBPB, GSDMB, VAT1, TRIM24, BCKDHA, AKT1, C2CD5, RPN1, PARP4, ATP6V1F, KCTD2, BECN1, PCBD1, ZBTB24, RBM15, NIPSNAP1, CRELD2, STK25, IL27, SLC16A1, PLAT, TPMT, PRKAR2A, MTFR1, FIS1, CSNK1A1, ATP1B1, TRIM27, CHEK2, PIK3R1, C2CD2L, CSNK2A1, EIF5, CDKN2A, ATF2, CD320, IGF2R, CFLAR, SIAH2, TCFL5, RFC5, BLCAP, CDK6, FDFT1, ENOPH1, TM9SF2, SCNN1A, MYCN, RHEB, DDR1, CASP3, ATF4, ARL4C, ZNF589, GIPC1, POLA2, TOMM22, MGLL, NDUFA5, STK11, SLC5A6, SPECC1L, PPIA, ZBTB25, ABCF2, CALM2, VRK3, ESRRA, HOXC9, NR1D2, NTRK3, IRS2, H2BC21, HEY1, TFRC, FAF1, ACLY, SMARCE1, ZNF384, UBE2E3, CYCS, CD58, SYNGR3, CBFB, FBXL12, FIBP, PAFAH1B3, DLC1, CDA, PGRMC1, ZNF274, FTSJ1, FYN, CPSF4, RALA, MST1, ALDH6A1, ATG3, PREB, DNTTIP2, PJA1, RALBP1, YWHAH, ADSS2, MECP2, PLK1, ALDH18A1, CALR, LAGE3, MDM2, CALU, LBR, ELF4, SPAG4, CYP1B1, LAMTOR3, UTP18, USP22, HTRA1, LZIC, ALDH5A1, IDH2, UBE2A, NENF, TEK, STIMATE, FAM20B, RNMT, DDOST, GATA1, SWAP70, KCNG1, GNPDA1, PDS5B, ZMPSTE24, MPC2, IGHMBP2, PPP1R14B, ABCC3, DHCR7, TTC3, FGFR1, RAD23B, TUBB6, ABHD6, F3, TRIB3, FOXP3, SNX7, NGFR, NOTCH2, ORC1, SHMT2, NAMPT, PSMG1, TFPI, SAP18, MAP7, TRIM13, ATM, FASTKD5, AKR1C3, HSP90AB1, KAZALD1, CTNNAL1, RAD9A, PDPK1, CEP162, BBS9, HSPA5, DYNLT3, IDH1, ABCF3, STX1A, TAL1, THBS1, CEBPG, MAP2K1, TPI1, WDR6, VPS26A, TCEA2, NAE1, MAN2A2, YWHAZ, ADGRG1, NOTCH1, TEX10, C1QTNF6, ADAR, GNA12, COPS7A, NF1, REEP5, GPR137, TMCO1, ZC3H4, ICMT, SLC25A46, AIRE, TMEM97, TWF2, HDAC8, ALMS1, CEP72, STX4, GABPB1, H2AZ2, NDUFB6, HPRT1, BRCA1, MEN1, GAPDH, SUZ12, SC5D, RFC1, FBXO11, BTBD3, CDKN2C, DHRS7, POLR2A, GPR35, UTP14A, RAC1, ASH2L, DYRK3, BLM, SRSF8, ERCC5, BCAT2, VAV3, ARHGEF5, TDRD3, S100A13, TPR, PANK2, LPAR2, ZNF395, GMEB1, ZNF300, FLI1, CEBPA, BRD2, USP6NL, NUP62, FCHO1, TRIP10, TGFA, YTHDF1, ST6GALNAC2, ESR2, BRCA2, PDHX, ADO, FBP1, TBC1D31, EBP, TSC22D3, IER3, NDRG1, TNFSF4, COPB2, ERCC1, MAP2K5, PRKCZ, CD99, ATMIN, DUSP11, RBKS, TNFRSF21, IARS2, UBQLN2, RORC, ATG7, ZNF586, PLSCR3, RRAGA, LRRC41, IRS1, CDKN1A, JMJD6, FAH, SMC4, SMURF2, WNT1, ATP6V1D, GFOD2, NF2, RPL39L, USP12, TERF2IP, MVP, UXT, PIK3CB, COX4I1, HDGFL3, ETFB, TIMM22, RRP12, BCL7B, NPM1, SRF, FADD, AMIGO3, MAP2K2, EBNA1BP2, GOLIM4, NUCB2, VKORC1, SPRED2, TBC1D15, FOXO3, CNPY3, PRKAB1, TBC1D9B, FHL2, POLD4, DR1, ACBD3, FGF2, KIF14, ACOT9, ID4, SENP6, CTSB, CSNK2A2, FBXL20, ABCB7, BLVRA, SEC16A, PTK2, CDH1, PRKCH, ETS1, S100A4, ALK, PIP4K2B, SLK, HINT1, NRBP1, MICALL1, CDCA8, TMEM131L, SMAD4, BCL6, ADA, LIPA, AR, NUDCD3, PKIG, ALDH7A1, RET, PTPN22, FANCF, NUDT9, NBR1, TAGAP, CES2, PPP2R5E, LGALS8, SMAD6, NVL, DPH2, MCOLN1, HEATR1, GSK3B, CBR1, CHERP, FOXO4, VDAC1, TIMELESS, ATIC, PTPN1, CTLA4, PXN, ITGB5, CEACAM6, LAMB1, TMEM109, EIF4E, PAX6, ZNF672, WDR7, UNC13B, ATP2C1, CSNK1E, FOS, POLR2I, CHUK, GTF2B, ZNF217, APPBP2, CHRM3, CA12, GLUD1, ACAT1, LRP10, MBOAT7, UCK2, REL, NSFL1C, MLST8, COG7, UBAP2L, CLCN3, TMED10, SULT1A2, DLGAP5, KHDC4, AIMP2, PLS1, QRSL1, LYPD3, KLHL21, MFHAS1, TMEM50A, ATG16L1, XRCC5, HMGCR, DAP, CLEC16A, TNFAIP3, TP53BP2, CAT, ATP1A1, CXCL8, RBM6, HS3ST3A1, HACD1, HES1, G3BP1, PRKAR1A, LCN2, ARHGEF2, HMGCL, OAT, RPS7, NEK4, PIK3CA, DCPS, TRAFD1, DSE, ERBB4, KIF5C, TCEA1, FOSL2, E2F3, BCR, CYP20A1, PPP2R1A, NR2F6, CABIN1, IMPDH1, NOLC1, CALM1, SCAF8, BRAF, OXTR, INPPL1, GFUS, AKT2, PGM1, HERC6, SNX11, TOMM34, RRM2, PPP1R8, SS18L1, SYNE2, PSMD1, BUB1, BCL2L2, TBX3, POU2F1, ABCA3, GLS, CMPK1, GGCX, YTHDF2, TESK1, PIM1, IFNAR2, CTSL, MTOR, PAICS, TENT4A, CISD1, HOXA9, NFKB1, PLPP1, MYCBP, SMURF1, PNKP, GMNN, TXNRD1, ADNP2, GCLC, CREBL2, TMEM174, IL6, HOMER2, BZW2, SPDEF, STAM, PRR15L, SCARB1, TCERG1, PKD1, EIF4EBP1, PAN2, STK39, SIK1, ETV1, WNT10B, NDFIP1, TXNL4B, AGL, GTF2A2, APBB2, NPC1, PBK, BCL2L1, AURKB, TPM1, PMM2, BLVRB, SDHD, GLIS3, NAA25, CCDC86, KIF21B, EPHB4, PCCB, DHX29, ALDH9A1, SIAH1, ALDH3A2, POLR1C, EIF4B, IRGM, PLOD3, CPE, HADH, SLC2A1, SIRPG, GSTM1, ADCY9, PIK3R4, MAMLD1, EIF4G1, MAP3K14, NPDC1, OXSR1, MTHFD1, VGLL4, LOXL1, ABL1, MAPK3, GPATCH8, TRIP13, ESR1, TGFBR1, INSIG1, TRIM38, CRADD, AATF, DDX5, HDAC4, HSD17B7, MYD88, MACF1, IGFBP4, PUS7L, NR3C1, CETN3, ILK, NFIL3, PAF1, LACC1, PRKAR2B, NIPBL, KRAS, TES, PPP2R3C, PPARG, SQSTM1, TBP, SUCLG1, GADD45A, BAMBI, DNM1, TAOK2, GNB5, CARD9, SFN, PPIF, IFRD2, YBX1, UBE3B, SLC29A2, COASY, IL6ST, PDS5A, USP1, IRF9, TJP1, TUBB3, NIT1, IGFBP2, NBN, PPIE, GARRE1, RYBP, ADGRA3, DECR1, ECD, SMAD1, NUP133, RAD51, TRAPPC3, TUBB4B, HOXA5, DCXR, EDEM1, CHMP4A, RAB27A, XPNPEP3, IMPA2, ROCK2, ERAP1, RPS6KA3, EIF1B, UBE2C, EIF2AK1, RNF167, CENPE, NFKBIA, SET, SLC16A6, EP300, SP110, DNAJC1, SH3GL1, PAX8, NR2C2, KHDRBS1, BMPR1A, FAM114A2, EIF2B2, SMARCD2, CTSD, PDGFRA, SETDB1, CDT1, ST3GAL5, HSPA9, CASK, MARK4, GSR, MINDY1, CHCHD7, AKAP8L, IL1RAP, HS2ST1, BLTP2, HUS1, EGFR, HFE, ATG16L2, MAPK1IP1L, ZER1, ADH5, ABCB6, DNAJC15, GNAS, EML3, SLC39A8, EIF4A2, MCUR1, SLC2A6, STK3, GADD45B, CTBP1, DCK, TNFRSF1A, C2CD2, ELK1, POLR3B, DMAC2L, RAP1GAP, SRPRB, BACE2, EIF2B5, GFOD1, TLR8, FKBP14, FGFR3, UBE4A, LYPLA1, ARID4B, CYTH1, MPL, DNAJB2, RPP38, PTPN12, AHCY, IRF3, ERBB2, ELOA, FKBP4, CD14, GMEB2, HORMAD2, TCF3, LYRM1, WEE1, AXIN1, PCK2, GMDS, SDHC, TLCD3A, LRRC32, GPRC5A, SRP14, RPN2, NOD2, ATP6V0B, RAD1, TSPAN4, NUMA1, HADHB, ICAM3, CALM3, NUP88, FGFR2, STK10, IL4, CS, PHKB, OXCT1, BLMH, PUF60, ITGAE, DVL1, ATF1, EWSR1, PSMD5, SH3BP5, P4HTM, BAD, YME1L1, HDAC5, PKM, ID2, PSMB2, TIMM9, SYPL1, CASC3, HSPA4, RHOBTB1, ALG9, SLC7A5, DHPS, THADA, PSRC1, BAZ1B, COBL, CDK8, SLC25A14, IL2, SCYL3, MTHFD2, RB1, ASNS, PLP2, AKAP13, ABCF1, DRC8, CALCOCO2, CCND1, TNFAIP1, ARG1, ZFP36, HSPA8, HTATSF1, TCTN1, DPYD, STXBP2, JAK1, RELA, GPRC5C, STXBP1, PHGDH, MELK, COQ8A, INSR, DERA, EGF, SMYD3, BDH1, UBE2L6, PER2, FZD5, KTN1, EIF2AK2, TP53BP1, RAB4A, CCT7, METTL1, PPP4R1, ZMIZ2, DDX10, CLTB, G6PD, RTCA, RRS1, CREB3L2, NCAPD2, SH2B3, GATA3, HSD17B10, RXYLT1, SLC37A4, FURIN, VPS8, PLK2, STAT5B, DLD, TP53, AMDHD2, DNAJB1, SKIC8, LSM5, TAOK3, SOCS2, SCP2, TBK1, PRKCA, CDC25A, ILF3, FOSL1, SRRM1, LPGAT1, RAI14, MAST2, UBE2D3, ROS1, NEK2, HAX1, GM2A, PTTG1, DHRS2, EIF2B3, SUPV3L1, FGFR4, TMEM127, RPS6KA1, EZH2, TLE3, CCND2, ANXA1, YBX3, IL4R, IFIH1, SHH, PRSS23, CASP8, TRAK2, EPAS1, PWP1, GAA, MGST2, POLR2D, ETS2, NSD1, DCTD, MED7, HERPUD1, RUNX1, IGF1, ZAP70, TNFSF15, SRC, ANXA5, CRKL, SOAT1, DNAJB6, BAZ2B, CAPN1, HDAC6, DTNA, TCEAL4, TFE3, HSPA14, UGP2, SCCPDH, EPHA2, TRIB1, CLK3, H2BC5, ALAS1, VRK1, RNH1, ARNT, PRPF4, SMNDC1, UBE2D1, PYCR1, GAK, SCRN1, ACD, ATF5, WT1, CXCL2, YAP1, RAB31, ZBTB14, ENOSF1, PRCP, CLIC4, BTG3, PANK4, CSK, CYP51A1, MEGF9, TUBB2A, PPARD, NR1H2, AURKA, EFCAB14, POP4, CEBPD, ARHGEF12, PLXNA2, NQO2, FABP4, TPD52L2, ANXA7, SLC1A4, PBX1, TATDN2, POLG2, RPS19, CPNE3, CREM, CGRRF1, E2F4, MAPK1, MET, HOOK2, CCT8, MAPK14, GLI3, ACAA1
Column: supp_gr.178194.114_Table_S9.txt--Perturbagen; supp_gr.178194.114_Table_S10.xlsx-List_of_effectors-Perturbagen_144H
Caption: Supplemental Material

Genes (1164): PGM1, DNM1L, PCMT1, DLGAP5, TNFAIP1, CDC20, MAT2A, RFNG, TBC1D31, HLA-DRA, LIPA, SLC36A1, PRKCQ, SPAG7, PARL, SLC35A1, HSD17B10, UBQLN2, H2BC21, RAP1A, PECR, SRF, DNAJB6, RPA1, ICAM3, RHOBTB1, NR2F6, SLC11A2, PARN, STAT6, PIGB, DYRK3, ZNF274, RPS6KA1, SH3BP5, SYK, NR3C1, GOLT1B, NFKBIE, MACF1, NCK1, PSIP1, DHRS7, EPHB4, SPP1, RAD9A, MICALL1, CREB3L2, LIG1, RBKS, MNAT1, SETDB1, RPL39L, MBTPS1, MAP2K5, P4HA2, LRP4, MTHFD2, EGF, DOK4, TARS1, TRAM2, BTG3, BAG3, FHL2, MYCBP2, RRP1B, TARBP1, SOCS2, PSMD2, PTK2B, TBX2, DDX42, RPN1, POLE2, HACD3, INSIG1, GRHPR, GDPD5, PLCB3, CFLAR, SKP1, SFN, DCUN1D4, ABCF1, PIP4K2B, TRIM2, TCERG1, TRIB3, SNCA, AREL1, GPC1, VAPB, TES, INPP1, RPS6, FCHO1, CCNB1, PWP1, ZNF586, GFOD1, RUVBL1, ATF6, LAMA3, FDFT1, ASCC3, LPAR2, HES1, TM9SF2, ABCC5, RBM6, MINDY1, HOXA10, RPIA, H2BC5, CLASRP, ADRB2, FYN, CIAPIN1, ERCC5, FTSJ1, CREB1, EPHA2, FADD, MRPS16, CA12, NUP88, NUCB2, GM2A, HMGCR, MAP7, NIT1, EGR1, COPS7A, HSPD1, PPP2R5E, IKBKE, HMOX1, CRTAP, COG7, DNTTIP2, H2AZ2, PIK3C2B, AGL, ID2, SCP2, GET1, HIF1A, TERT, IL4R, NPC1, CRELD2, SMARCC1, EAPP, NAA50, CTNND1, LOXL1, GNA11, BID, RNF167, PXN, MMP1, MLEC, BLTP2, PXMP2, SLC25A4, AKAP8, CDK6, TLR4, HBE1, BIRC5, NSDHL, PRR7, EBNA1BP2, GPATCH8, ARFIP2, PACSIN3, RALA, RAP1GAP, STXBP2, PDHX, ADAM10, BNIP3, BCL2, ZNF589, TFAP2A, WHRN, CREG1, HSPB1, EIF1B, LSR, UBE3C, TMEM50A, KDELR3, NISCH, LYRM1, MYBL2, DUSP11, NFATC4, MAP4K4, DNAJB1, ANKRD10, DMAC2L, LYN, GRB10, HLA-DMA, SMC1A, ATP6V1D, MTA1, TM9SF3, ZBTB5, IFRD2, DNMT1, EDN1, PRKCD, TLE3, GRB7, PANK2, KEAP1, ATF1, USP7, PIK3R4, UVRAG, NFIL3, CDK19, ELP1, STIMATE, ABL1, USP1, ZC3H4, ORC1, TXLNA, ALDOA, CMPK1, DHX29, FSD1, HERC6, VAT1, SEC24B, TBP, PGRMC1, FZD7, DTNA, CDK5R1, EFNB3, EPHB2, ZFP36, UTP14A, XPO7, JMJD6, UBE2L6, PPP2R5A, FAH, CCP110, HOMER2, QRSL1, PPP2R5B, PDS5A, HS2ST1, MEST, KIF2C, HK1, CXCR4, PDGFA, MYC, GAPDH, SLC75A1, TCIRG1, GATA3, FANCL, APP, PPP1R13B, TOP2A, PAK6, SETD1B, MYL9, AKT1, RB1, RALGDS, DECR1, SMYD3, PARP2, DNAJA3, LAMTOR3, NOS3, SMC3, RRS1, ATG3, TESK1, SORBS3, ADH5, ZNF451, PSMD4, CSNK1A1, MYO10, NFKBIB, CEP57, ABCB6, LSM5, CHERP, CASP7, TGFB3, CHN1, INTS3, RAB31, GPRC5C, DCTD, HACD1, NT5DC2, PRUNE1, ALDOC, PKIG, NUDT9, ZNF629, ACBD3, ITGB1BP1, MAST2, IFNAR1, GLOD4, TRAK2, PLA2G4A, EGFR, CNDP2, FBXO7, LPGAT1, CCDC85B, DHPS, GRWD1, MAPKAPK5, PPP2R3C, NMT1, CNOT4, WASHC5, CISH, PSMD9, UFM1, ETV1, GOLIM4, ARHGAP1, STX1A, ZNF318, POLB, GTPBP8, BPHL, CASK, PDS5B, UBE2C, HTRA1, EPB41L4B, DUSP22, PPIC, PLK1, PYCR1, CSK, ARHGEF12, CTSL, EPN2, DUSP4, CDK1, ASAH1, SQSTM1, ST7, SLC27A3, DIPK1A, PSMD5, SRRM1, CPSF4, DNAJB12, SLC37A4, PUF60, PTPN1, MAD2L1BP, KDM3A, DHX8, HFE, PCM1, SENP6, SPTLC2, RPA3, TLK2, FASTKD5, ENOSF1, ADAT1, BACE2, TRAPPC3, CRK, TCEAL4, DCK, TLCD3A, TIMM9, TIMM22, GLRX, FRS2, TGFBR2, HADHB, SLC1A4, GMNN, PIK3CA, SUPV3L1, ISOC1, CHMP6, TOMM70, NPRL2, CNPY3, RPA2, RSU1, SKIC2, CYB561, APPBP2, PHKA1, AURKB, CBLB, GNB5, ECD, COQ8A, STAT5B, CDC45, FKBP4, GABPB1, NUP85, BUB1B, CBR3, PHKG2, AMDHD2, COG4, XPNPEP1, TATDN2, CIRBP, USP20, CEP55, DAXX, SNX11, HSPA4, LRRC40, HADH, CRKL, NOL3, WRN, GNAS, GPER1, TXNDC9, KIAA0753, TMEM127, IMPA2, SNAP25, BAZ1B, ATF5, MSRA, HMGCL, FZD1, ASMTL, MIF, POLR2I, ETFA, TMEM109, RBM34, FOXO3, EXOSC4, PNP, IQGAP1, DNAJB2, SEC24C, PAF1, DPH2, IKBKB, SLC25A13, ACOT9, RABGGTA, IGFBP3, CHEK2, NIPSNAP1, TP53BP1, PMAIP1, TLE1, CCL2, ZBTB24, C2CD5, RAC2, CCNA2, CDK4, AARS1, TCFL5, ITFG1, TIAM1, MAPKAPK3, CBR1, DUSP3, MCUR1, NENF, POLR3B, CPNE3, PMM2, CANT1, GSTZ1, SCARB1, UGP2, AKAP8L, SERTAD3, CDC25B, PKD1, KTN1, CALM3, HOXA5, ENTPD6, TRIM13, HMG20B, ZNF395, MAMLD1, RALB, CAMSAP2, LHPP, MALT1, ST6GALNAC2, MRPL12, ANKRD49, G3BP1, NCOA3, TOPBP1, MTF2, DDR1, EFCAB14, CLPX, INPP4B, USP6NL, ERBB3, FANCA, CARMIL1, CDK7, CHCHD7, RPF1, PEX11A, SDHB, TBXA2R, RRP8, CCND3, KIF5C, IGHMBP2, BTK, KIF14, MPDZ, GADD45B, BIRC2, UGDH, STMN1, EPRS1, CTTN, MRPL19, NUSAP1, COG2, GHR, PTPRC, GTF2E2, NET1, XBP1, RAB11FIP2, GNPDA1, YME1L1, SMAD3, CCND1, RAB3GAP1, FOS, CDC42, PTPRK, HDGFL3, ERCC6L, CSRP1, MARK4, CD44, VAV3, ARHGEF5, TBPL1, ALMS1, CCDC92, COASY, KAT6B, TMEM97, SNX6, TERF2IP, GMDS, CD14, SNX2, ELAC2, SHB, CHIC2, SPDEF, MYLK, VPS72, PRKCH, GATA2, GNAI1, STX4, PLS1, ERBB2, NUP62, HDAC2, PSMF1, SEC61A2, RNH1, HPRT1, POLR2K, PAFAH1B1, RAB27A, DUSP14, TUBB6, ILK, CTNS, UBE4A, KCTD5, ZNF692, CDK2, STK10, PPOX, HSPA8, BRCA1, RELB, NR1H2, COL1A1, PRAF2, LIMK2, BCKDHA, ATMIN, ADO, HERPUD1, HSPA1A, ANXA7, EIF4G1, ERO1A, COL4A5, NGRN, PRKACA, TPM1, S100A4, TRAP1, CHMP4A, SNX13, POLD4, KLHL21, STAP2, IGF2BP2, BAD, P4HTM, BDH1, KDM5A, PRCP, SUV39H1, GSTM2, STAT1, MKNK1, PRPF6, HSD17B11, TIMP2, FAM20B, GGA2, NOLC1, ZNF768, FEZ2, ARL4C, ATP6V0B, WASF3, MAN2A2, POLR1C, YKT6, TNIP1, NOSIP, PCCB, KHDC4, PSME2, ZBTB14, RFC2, EED, ACLY, CSNK2A2, FBXO11, BAZ2B, DRAP1, PLP2, YBX3, CASC3, FBXO21, DDIT4, ACAA1, PIK3R3, WIPF2, MCOLN1, ST3GAL5, CEMIP2, EVL, CCNH, FDX1, FAT1, CD320, PAN2, PIN1, TBC1D9B, PRSS23, PIH1D1, NPDC1, PLXNA2, DSE, CTSD, SOX2, ELAVL1, TMED10, DNAJC15, PLA2G15, CDKN2A, LAGE3, TSPAN3, IER3, FBXL12, TTF1, RASA1, HEATR1, E2F2, ADCY9, EPHA3, PROS1, CD58, MAN2B1, PCNA, BCL7B, PPP2R3A, DFFB, BAMBI, TCTA, CAB39, SMARCD2, S100A13, DDB2, TMEM131L, LAP3, ADGRG1, CLTC, CLIC4, TIMM17B, TICAM1, KIFBP, SCRN1, TBCB, GADD45A, SIRT3, RRAGA, WASHC4, HMGA2, F12, RFX5, SERPINE1, ERCC1, C2CD2, PIK3C3, MCM3, BTG2, ITGB5, CAPN1, UBR7, BLMH, PPARG, RAE1, NOTCH1, ACAT2, IGF1R, NCAPD2, CD19, WDR6, MLLT11, KCNK1, SHC1, APOE, TIPARP, AKAP1, NFE2L2, CHEK1, TOMM34, VPS28, PAK1, FGFR2, FAS, LBR, PPARD, ZDHHC6, PCBD1, ICMT, MUC1, PSMG1, NSFL1C, EDEM1, SMNDC1, NFKBIA, CCNF, MMP2, YTHDF1, PHF2, ICAM1, IFIT5, SCAF8, CERK, RAB1B, NVL, TMCO1, SRC, SRSF8, NRIP1, ANO10, C5, CISD1, TIMELESS, AURKA, PRKAG2, FKBP14, MGST2, MAP3K4, CYCS, SPRED2, JUN, ARID5B, SYPL1, FOXO4, STXBP1, DHDDS, SPTAN1, GARRE1, PARP1, MVP, CEBPZ, HTATSF1, CCNE2, CCDC86, CETN3, WWOX, MAPK9, TCTN1, CTCF, VAMP7, SGCB, BLVRA, DNM1, PYGL, SUZ12, IL1RAP, ACD, BLCAP, PLSCR1, MYCBP, CD40, KAT6A, NPEPL1, FZD5, SLC25A14, DUSP6, BAX, AXIN1, BTBD3, TP53BP2, COQ3, USP14, IL13RA1, EBP, CLCN3, LGMN, ATP11B, PTGS2, PTPRF, EXT1, SSBP2, FUT1, SATB1, ECH1, MPZL1, CDCA4, MTFR1, SMC4, RRP12, NNT, RTCA, TPD52L2, KLHL9, PAX8, RNPS1, RBM15B, PEPD, IARS2, TSN, DAG1, WFS1, DENND2D, KLHDC2, UBE2J1, TXNL4B, GTF2A2, ZER1, ABAT, TGDS, RXYLT1, IL1B, DFFA, RHEB, FOXJ3, CLSTN1, PER2, MEGF9, CASP3, RHOA, RAD51C, PGAM1, SLC5A6, DMTF1, OXCT1, DDX10, SLC35A3, DYNLT3, RNMT, SRPRB, CALU, GYS1, PTK2, PLOD3, CGRRF1, RTN2, PDIA5, NFATC3, RAD23B, REEP5, CDC25A, ASL, TRAPPC6A, POP4, PTPN12, NUP133, SLC35B1, PSMD10, GNA15, IGF2R, NUDCD3, APBB2, SLC25A46, FBRS, PPIE, ELOVL6, SFMBT1, ALDH7A1, TNFRSF21, PDLIM1, HMGCS1, LRRC41, LYPLA1, LSM6, LYPD3, RGS2, GRN, VPS26A, SQOR, PLEKHJ1, CYTH1, OXA1L, DERA, PLEKHM1, DNMT3A, AFF1, GLI2, TRIP10, SPEN, SCAND1, ITGAE, SEC14L1, ZNF672, IDE, FIS1, ADI1, PAFAH1B3, BHLHE40, MEF2C, CRYZ, RAB21, FGFR4, SPA17, CENPE, PPIF, HEBP1, H2BC12, TFDP1, MSH6, VDAC1, ZGPAT, ZBTB35, JADE2, PSME1, DLD, PLPP1, ADGRA3, PJA1, BECN1, ABHD6, PRPF4, TP53, PFKL, KDM5B, HLF, STUB1, CDKN1A, MBOAT7, ACSL1, STK25, POLG2, DDX49, BNIP3L, CTNNAL1, ARID4B, RAB4A, LASP1, PRR15L, MBNL1, SLC16A6, SMARCA4, TCEA2, HAT1, MBNL2, CASP10, MELK, SPR, SCCPDH, PSRC1, EPB41L2, SIK1, SENP5, SWAP70, ALAS1, USP22, SESN1, KIT, PAK4, CLTB, TSEN2, CTSV, HDAC4, ARHGEF2, SYNGR3, ETS1, BMP4, ASAP2, MPC2, CEBPA, ERLIN1, SLC35F2, TENT4A, NUP93, TOR1A, CASP2, PSMB8, NRAS, FPGS, TSPAN4, ETS2, EIF4EBP1, MRPS2, SNX7, UBE3B, PCK2, LRP10, TWF2, CABIN1, RFC5, ATP2C1, PSMB10, FEZ1, ME2, SLC2A6, GFPT1, ETFB, ARPP19, TEX10, EML3, CCNA1, MTERF3, SMG7, KDELR2, GAA, KIF20A, CORO1A, HOOK2, ABCF3, FAIM, COPB2, SCYL3, RARA, PEX19, IPO13, TRIB1, C2CD2L, PHKB, ARNT2, GFUS, EZH2, PNKP, STAMBP, CAST, SYNE2, CDKN1B, PTEN, STAT3, SPAG4, PHGDH, WDR7, LRPAP1, THAP11, DSG2, MAPK13, PPP4R1, NFKB2, OXSR1, CHAC1, CCNB2, NIPBL, BZW2, WDTC1, PAICS, ATP1B1, HYOU1, SGK1, GNAI2, RAI14, SNRPD1, PTPN6, ZW10, ABHD4, CEBPD, CXCL2, VGLL4, RPP38, ZMYM2, CDH3, IKZF1, TXNRD1, GALE, AKR7A2, SOX4, EIF5, SAP18, ENOPH1, CIAO3, MAPK1IP1L, SLC2A1, TSC22D3, PPP3CA, CAT, LGALS8, TSKU, PLSCR3, HDAC6, CSNK1E, PRKX, FOSL1, COL4A1, SACM1L, MAPKAPK2, TJP1, NCK2, SKIC8, UBE2A, RPS5, METRN, FAM3C, ZMIZ1, TOMM22, TSPAN6
Column: supp_gr.178194.114_Table_S9.txt--TargetGene; supp_gr.178194.114_Table_S8.txt--TargetGene
Caption: Supplemental Material

Genes (195): GLIS3, SINHCAF, NRP1, DAG1, STMN1, DHX15, AP1G1, WASF3, SYNCRIP, LMNB1, PPP4R3B, GOLPH3, ATXN1, FNDC3B, CEMIP2, RBBP7, SMARCA5, PHF19, IFT52, ASAP1, PHLPP2, SERP1, ATG4D, BBX, DSTYK, GNB1, GNPDA2, ELOVL5, AKAP11, RAB5A, CNOT6, NELFCD, RAB6A, APP, NFIB, MAPK1, DYRK4, PURB, LASP1, BCL11B, CBX1, UBQLN1, CEBPA, CLTC, CDC42, PTPRK, TIMCC, ERLIN1, CYP26B1, EED, TRPS1, CLCN3, NPNT, RAPGEFL1, MBNL1, E2F5, RARA, RAB11A, PDCD4, CMPK1, ANKRD52, TMEM9B, WBP1L, GREB1, CERS2, ASF1A, SH3BGRL3, CCND1, SPRED1, SLC44A1, C2CD5, TMEM248, H3-3B, HIF1A, GPD2, R3HDM1, ZFP36L1, ATXN1L, ARPC5, RTKN, ZNF800, YWHAZ, ANXA2, MGAT4A, TIPARP, STAMBP, PBX3, SEPHS1, UBE2D1, PIGA, ABHD17C, FAM91A1, MAN1A1, MRGBP, UBE2Q2, RIMOC1, DNAJB9, LMO4, THBS1, OSTF1, DCBLD2, STC1, KIF2A, AP3S1, MEX3C, BICD2, ATP6V0A2, NFIA, SNX2, CORO1C, MTMR4, AP1S1, SMARCB1, KIF5B, SRSF3, DAZAP2, LCOR, TGFBR2, VAMP4, SLC39A6, RAD51B, RCN2, EAF1, SERPINE1, GMCL1, KLHL20, SUB1, RANBP9, WDFY1, ARFIP1, HACD3, GMFB, PIM1, SLC31A1, RPA1, EML4, ZNF207, PPIB, TMEM65, UXS1, CDK8, BTG3, ESR1, EPB41L1, ATP6V1A, REEP3, FNDC3A, TEX2, CAP1, G3BP2, NDFIP1, MOB4, EFR3A, NCOA1, CYB5R4, DCUN1D1, SGPP1, NXT2, ITPRID2, CHSY1, ARF3, CDK19, CBFB, SLC16A6, RAP1B, ALCAM, TPM4, SLC30A9, XPO6, MXD1, EZH2, MMD, TGFBR1, CCNC, TOR1B, UST, KRAS, MEA1, NAP1L1, ANXA4, TWF1, DIP2B, PPP6C, CD164, TDG, YWHAQ, HNRNPF, ARF4, ZBTB5, CROT, MACIR, PRMT6, TBPL1, RBM24, SH3BP4
Column: supp_gr.178194.114_Table_S3.xlsx-Validated_Step_III_Interaction-Gene_Symbol
Caption: Supplemental Material

Genes (112): RAD51, CAV1, JUN, VASP, MYC, BECN1, CDH2, EEF2K, KDR, PARP1, ERRFI1, PTEN, MAPK9, EGFR, CDKN1A, CCNE1, CCNB1, INPP4B, EEF2, IRS1, NOTCH3, RAD50, BCL2L1, XIAP, FOXO3, SRC, TP53, BID, PTCH1, CHEK2, RPS6KA1, BAX, FN1, PTK2, IGFBP2, CLDN7, RPS6, PARK7, CASP9, STAT3, RAF1, ERCC1, RB1, CDK1, ERBB3, PEA15, PTGS2, DIABLO, PCNA, ACACA, PXN, SMAD4, CDH3, STAT5A, MAPT, CCND1, PGR, DVL3, RAB25, CTNNA1, CASP8, SMAD1, PECAM1, KIT, PDK1, NCOA3, BIRC2, MET, BCL2L11, TSC2, TP53BP1, GATA3, PIK3CA, ESR1, CHEK1, AR, CASP3, NOTCH1, RPS6KB1, SMAD3, YWHAE, PIK3R1, PRKCA, MSH2, MAPK14, SNAI2, EIF4EBP1, ANXA1, YAP1, BAK1, CTNNB1, MSH6, NFKB1, GAB2, MRE11, IGF1R, NF2, COL6A1, MAP2K1, PRKAA1, CDH1, LCK, SYK, EIF4E, BCL2, ERBB2, CDKN1B, STMN1, YBX1, WWTR1, AKT1S1, CASP7
Column: supp_gr.178194.114_Table_S4.xlsx-Raw_RPPA_output_MDA-MB-231-Gene_Symbol
Caption: Supplemental Material

Genes (116): GAB2, MSH2, CASP8, CDKN1B, ERBB3, DIABLO, CDK1, CAV1, CHEK1, MRE11, IRS1, MSH6, CASP9, KDR, MAPK1, BECN1, RB1, FN1, PXN, EIF4EBP1, STMN1, PTCH1, PECAM1, STAT3, MAP2K1, CDH1, MAPK3, MAPK14, JUN, AKT1S1, SNAI2, GATA3, MAPT, PTK2, SRC, PRKAA1, RAD51, CDH2, PIK3R1, SMAD3, AKT2, RPS6KA1, EGFR, SMAD1, CLDN7, GSK3B, MAPK9, RAF1, PGR, YAP1, STAT5A, BAX, AR, NOTCH3, TP53, IGFBP2, PARP1, CDH3, SMAD4, LCK, RAB25, TP53BP1, BAK1, PTEN, AKT3, DVL3, BIRC2, BID, KIT, PEA15, ERRFI1, ESR1, PARK7, RAD50, PDK1, FOXO3, MYC, YWHAE, NCOA3, ACACB, SYK, CASP3, CTNNA1, NOTCH1, CCNB1, CTNNB1, AKT1, CCNE1, IGF1R, EIF4E, YBX1, PIK3CA, BCL2, ANXA1, WWTR1, CASP7, MET, NF2, CDKN1A, PCNA, PRKCA, BCL2L1, GSK3A, INPP4B, NFKB1, EEF2K, PTGS2, RPS6KB1, BCL2L11, ERCC1, ACACA, ERBB2, CCND1, COL6A1, VASP, XIAP
Column: supp_gr.178194.114_Table_S4.xlsx-Step_I_Gene-Gene_Symbol; supp_gr.178194.114_Table_S4.xlsx-Step_I_Interaction-Gene_Symbol
Caption: Supplemental Material

Genes (103): PARP1, VASP, PXN, MSH6, CDKN1A, ACACA, MAPK9, BCL2L1, MAP2K1, BCL2L11, RPS6KB1, MAPK3, LCK, CTNNA1, YAP1, GATA3, CASP8, COL6A1, STAT3, EIF4EBP1, IGF1R, MAPK1, ERBB3, YBX1, CCND1, CDK1, BAK1, GSK3B, PRKAA1, SMAD4, STMN1, GSK3A, FOXO3, CASP3, PCNA, PDK1, CDKN1B, RB1, RAD51, CASP7, PECAM1, CHEK1, CAV1, AKT1, ERRFI1, PTEN, PTK2, IGFBP2, NFKB1, NCOA3, SMAD3, NF2, CCNE1, MAPK14, AKT1S1, IRS1, BAX, EGFR, CDH2, CLDN7, MYC, CDH3, KIT, RAB25, PTCH1, PGR, ESR1, RPS6KA1, BCL2, EIF4E, BIRC2, INPP4B, SRC, JUN, PRKCA, KDR, SMAD1, NOTCH1, RAF1, GAB2, TP53BP1, CCNB1, PIK3CA, AKT2, AR, AKT3, PEA15, DVL3, TP53, PIK3R1, EEF2K, NOTCH3, XIAP, BECN1, SNAI2, FN1, CTNNB1, MSH2, PTGS2, MET, MAPT, YWHAE, WWTR1
Column: supp_gr.178194.114_Table_S4.xlsx-Step_II_Gene-Gene_Symbol; supp_gr.178194.114_Table_S4.xlsx-Step_II_Interaction-Gene_Symbol
Caption: Supplemental Material

Genes (82): CTNNB1, MAPK9, SMAD4, MAPK1, FOXO3, MAPK3, BECN1, NCOA3, PTCH1, FN1, KIT, SMAD1, YAP1, ESR1, PXN, PTGS2, PTK2, CTNNA1, MAPK14, ACACA, TP53, RPS6KA1, RPS6KB1, BAK1, CCNB1, SNAI2, CDKN1B, CHEK1, EEF2K, CDKN1A, AKT2, PRKCA, GSK3B, XIAP, PTEN, GAB2, SRC, PIK3R1, AKT3, GATA3, PIK3CA, EIF4E, KDR, AR, SMAD3, WWTR1, EIF4EBP1, STMN1, CDK1, CDH2, CCND1, RB1, DVL3, NOTCH1, BAX, NOTCH3, CASP7, MAP2K1, VASP, PECAM1, ERRFI1, BCL2L11, MYC, RAF1, YBX1, BCL2L1, CCNE1, STAT3, ERBB3, PEA15, NFKB1, PRKAA1, BCL2, PARP1, CAV1, YWHAE, CASP3, MET, MSH2, TP53BP1, IGF1R, IRS1
Column: supp_gr.178194.114_Table_S4.xlsx-Step_III_Gene-Gene_Symbol; supp_gr.178194.114_Table_S4.xlsx-Step_III_Interaction-Gene_Symbol
Caption: Supplemental Material

Genes (58): CCND1, PTK2, ESR1, MAPK3, RAF1, MAP2K1, MAPK14, PIK3R1, PTCH1, NOTCH1, RB1, EEF2K, NFKB1, GATA3, IGF1R, CHEK1, FN1, TP53BP1, ERBB3, IRS1, ERRFI1, ACACA, GSK3B, SMAD1, RPS6KA1, BECN1, XIAP, PIK3CA, YBX1, FOXO3, STMN1, BCL2, BAK1, MYC, SMAD4, RPS6KB1, CAV1, PTEN, CCNE1, CTNNB1, CDH2, WWTR1, EIF4EBP1, SRC, CCNB1, GAB2, MET, CDKN1B, YWHAE, CDKN1A, PRKCA, BCL2L1, AKT3, MAPK1, SMAD3, PXN, PRKAA1, NCOA3
Column: supp_gr.178194.114_Table_S4.xlsx-Validated_Step_III_Interaction-Gene_Symbol
Caption: Supplemental Material

Paper: PMC4315299 (part 1 of 9)
